Paper: PMC3661772
Gene lists read by software from the paper's tables and supplementary files (Rummagene). Names were converted to human gene symbols, whatever the organism studied; row order is not kept.

Column: v1.xml-Table_1-Chemokine
Genes (11): CCL3, CCR5, CCL5, CCL4, CCL7, CXCL8, CCR2, CXCR3, CXCL10, CCR7, CCL2
